Gene lists read by software from the paper's tables and supplementary files (Rummagene). Names were converted to human gene symbols, whatever the organism studied; row order is not kept.

Genes (8): C12orf57, C2, C3, C4A, C5, C6, C7, C9
Column: 11105_2014_774_MOESM9_ESM.docx-0-Chlorotype
Caption: (trnL–trnF, trnS–trnG, and ndhK/C) across all individuals of the four spruce species (Supplementary Table **4**)  Variable sites of the aligned sequences of three chloroplast DNA fragments in 11 haplotypes (DOCX 23 kb)

Paper: PMC4432025
